Paper: PMC3877033
Gene lists read by software from the paper's tables and supplementary files (Rummagene). Names were converted to human gene symbols, whatever the organism studied; row order is not kept.

Column: pone.0083149.pdf-0-Gene
Genes (15): UBE2L6 STAT1 RTP4 DYNLT1 TOR1B ZNF200 TNFSF10 DISC1 GLRX GCH1 GBP1 ST3GAL5 PSMB9 RBCK1 MEF2A
